Source: Rummagene, which extracts columns of genes from supplementary tables. Genes are given as human symbols even where the study used another organism, and not in the table's order.

Genes (86): ALK ANKRD26 ASXL1 ASXL2 ATM B2M BCL2 BCL6 BIRC3 BRAF CALR CARD11 CBL CCND1 CCND3 CD28 CD58 CD79B CDKN1B CEBPA CREBBP CRLF2 CSF3R CXCR4 DDX41 DNMT3A EGFR EP300 ETNK1 ETV6 EZH2 FBXW7 FLT3 FOXO1 GATA1 GATA2 GATA3 GNA13 ID3 IDH1 IDH2 IL7R JAK1 JAK2 JAK3 KDM6A KIT KMT2D KRAS MAP2K1 MEF2B MPL MYD88 NF1 NOTCH1 NOTCH2 NPM1 NRAS NSD2 NT5C2 PAX5 PHF6 PIGA PIK3CA POT1 PTEN PTPN11 RHOA RUNX1 SETBP1 SF3B1 SH2B3 SRP72 SRSF2 STAT3 STAT5B STAT6 TCF3 TET2 TNFAIP3 TNFRSF14 TP53 U2AF1 WT1 XPO1 ZRSR2
Column: JHA2-2-508-s001.xls-sheet_1-Supplementary_Table_1_The_list_of_86_genes_and_their_detection_range
Caption: Mutational hotspots or whole coding regions of 86 genes (Table **S1**)  SUPPORTING INFORMATION  Click here for additional data file

Paper: PMC9176149
